Paper: PMC11584187
Source: Rummagene, which extracts columns of genes from supplementary tables. Genes are given as human symbols even where the study used another organism, and not in the table's order.

Column: bsd-37-e480.nxml-TABLE_3-Spinal_level
Genes (6): C2, C7, C6, C3, C4A, C5
